Gene lists read by software from the paper's tables and supplementary files (Rummagene). Names were converted to human gene symbols, whatever the organism studied; row order is not kept.

Genes (8): ANKRD22, BMAL2, DSG3, ITGB6, KRT7, MET, PRSS3, TRHDE
Column: 12876_2023_Article_2700.nxml--TCGA_and_GTEx; 12876_2023_Article_2700.nxml--Unnamed_4; 12876_2023_Article_2700.nxml--Unnamed_8
Caption: Gaussian finite mixture model. After permutation and combination of 8 genes, a total of **2**  Multivariate COX regression analysis results of 5-gene signatureANKRD22ARNTL2DSG3KRT7PRSS3

Genes (5): ANKRD22, BMAL2, DSG3, KRT7, PRSS3
Column: 12876_2023_Article_2700.nxml--Gene
Caption: Gaussian finite mixture model. After permutation and combination of 8 genes, a total of **2**  Multivariate COX regression analysis results of 5-gene signatureANKRD22ARNTL2DSG3KRT7PRSS3

Paper: PMC10007739
